Gene lists read by software from the paper's tables and supplementary files (Rummagene). Names were converted to human gene symbols, whatever the organism studied; row order is not kept.

Genes (148): RCOR1, NDST1, TNS4, SPHK1, SLC7A6, DACT1, ZFP36L1, CHST3, ZCCHC14, TLE3, ITGB6, CYP24A1, MMD, MTRF1, ABTB2, RUSC2, CYP26B1, ARHGAP12, BRDT, ELK3, HYAL1, RGS11, WNT11, PPP1R13L, YIPF5, IL11, SLC17A3, EDN1, STC1, FOXF2, KCNN4, SMURF2, HTR1D, SKAP1, NFATC4, SMOX, FNBP1L, SSBP3, CRYAB, MAFB, FAT4, TBX3, MAS1, ELL2, PRG2, JAM2, BHMT, PIK3CD, PDGFA, ANK1, WNT7A, DDC, MLXIP, JUN, DLC1, COL16A1, CARF, CDKN2B, PMP22, MYBPC2, JADE3, SLCO2A1, IRS1, SCHIP1, CCN2, TBPL1, ADAM22, LIPG, RHOB, CSNK1E, SLC26A2, CCDC93, ABCG1, MED18, IL33R, PLEKHA1, ID3, ETS2, RRAD, LRP12, PPARD, KLF7, ACSBG1, LEMD3, LTBP2, SNAI1, ITGA5, SMTN, TFEB, FGF1, TULP4, TRIB1, F2RL1, KLF4, LIF, RNASE4, SEC14L2, PDLIM4, PKIA, SMAD6, PHLDB1, OVOL2, UBL3, RAPGEF2, CLCF1, TNFAIP8, KLF10, DPY19L1, CSF1R, BCOR, NTF3, SOCS6, TBC1D2B, AKAP12, FGB, SKIL, NCOR2, TAGLN, CHST11, THPO, MATN1, S100A3, LYPD1, TMC7, CD163, MAP3K4, FZR1, FLT4, PDGFB, LMCD1, JMJD1C, SMURF1, SPSB1, EPHA4, MRTFA, RGS12, GADD45B, POLR1G, ATF3, JUNB, DYRK2, HRH1, WNT4, PFKFB3, WNT16, LARP6, BMPR2, PPP2R2B
Column: ncomms11961-s2.xlsx-Supplementary_Data_1-Supplementary_Data_1_Gene_lists_of_Heat_map_related_to_Figure_4a
Caption: Supplementary Data 1Gene lists of Heat map related to Figure 4a

Paper: PMC4931324
